Gene lists read by software from the paper's tables and supplementary files (Rummagene). Names were converted to human gene symbols, whatever the organism studied; row order is not kept.

Genes (14): ACTN2, ARGLU1, BARD1, FUBP1, HNF4A, KHDRBS1, PSMC5, RFC1, SMARCA1, SSX2, SUV39H2, TDRD3, ZNF25, ZSCAN16
Column: cas0105-1384.pdf-1-Symbol

Genes (29): ACTN2, AHCTF1, ALYREF, ANKFY1, ASB15, ASH1L, ATXN1, BASP1, BAZ1B, BTG1, BTG2, C1QBP, CALR, CAND1, CARM1, CIAO1, CITED1, CLIP2, COPS2, COPS5, CREB5, CREG1, CTBP2, CTNNB1, CUX2, DIP2A, DNAJB6, FUS, H2AX
Column: cas0105-1384-sd2.pdf-0-Symbol
Caption: the 82 proteins listed by IPA as “transcription regulators” derived from the Vesiclepedia database, (**Table S2**)  Table S2. Transcriptional regulators identified in the Vesiclepedia composite database

Genes (31): CAVIN1, HTATIP2, HUWE1, IRF6, KIDINS220, LSR, MECP2, MED6, MNDA, MUC1, NACA, NIPBL, NKX6-1, NOTCH1, NPM1, NRF1, OSTF1, PA2G4, PCBD1, PHB1, PHB2, PRDM16, PSMC3, PSMC5, PSMD9, PURB, RBBP7, RCOR2, RFC1, RPL7, RREB1
Column: cas0105-1384-sd2.pdf-1-HDAC5

Genes (20): ELOB, ELOC, RUVBL2, SIRT2, SKP1, SMARCA4, SPEN, SQSTM1, SRSF2, STAT1, SUB1, TAX1BP3, TRIM25, TRIP13, TRIP4, TSG101, YBX1, YWHAB, YWHAH, ZNF134
Column: cas0105-1384-sd2.pdf-2-RUVBL1

Genes (36): A1BG, A2M, A2ML1, AARS1, AASDHPPT, ABAT, ABCA7, ABCB1, ABCB10, ABCB11, ABCB4, ABCB6, ABCB9, ABCC1, ABCC11, ABCC5, ABCC9, ABCE1, ABCF1, ABCG2, ABHD14B, ABHD17A, ABI1, ABI3BP, ACAA1, ACAA2, ACACA, ACADL, ACADVL, ACAT1, ACAT2, ACE, ACE2, ACHE, ACLY, ACO1
Column: cas0105-1384-sd1.pdf-0-Unnamed_0
Caption: activities or with difficult functions to categorize. The total protein catalog is available in **Table S1**  Table S1. Unique proteins identified in the Vesiclepedia database

Genes (38): ACOT11, ACOT7, ACOX2, ACP1, ACP2, ACP3, ACSL1, ACSL3, ACSL4, ACSL5, ACSL6, ACSM1, ACSS1, ACTA1, ACTA2, ACTB, ACTBL2, ACTC1, ACTG1, ACTG2, ACTL6A, ACTN1, ACTN2, ACTN4, ACTR10, ACTR1A, ACTR1B, ACTR2, ACTR3, ACTR3B, ACY1, ACY3, ADAM10, ADAM9, ADAMTS1, ADAMTS12, ADAMTS3, ADCY1
Column: cas0105-1384-sd1.pdf-1-ACO2
Caption: activities or with difficult functions to categorize. The total protein catalog is available in **Table S1**  Table S1. Unique proteins identified in the Vesiclepedia database

Genes (38): ADD1, ADD2, ADH1C, ADH5, ADH6, ADIPOR1, ADIRF, ADK, ADPRH, ADRM1, ADSL, ADSS2, AEBP1, AFM, AGFG1, AGL, AGO2, AGR2, AGR3, AGRN, AGT, AHCTF1, AHCY, AHCYL1, AHNAK, AHNAK2, AHRR, AHSA1, AHSG, AHSP, AIF1L, AIFM1, AIMP1, AIMP2, AK1, AK2, AKAP9, AKR1A1
Column: cas0105-1384-sd1.pdf-2-ADCY6
Caption: activities or with difficult functions to categorize. The total protein catalog is available in **Table S1**  Table S1. Unique proteins identified in the Vesiclepedia database

Genes (37): AKR1B10, AKR1D1, AKR7A2, AKR7A3, AKT1, ALAD, ALB, ALCAM, ALDH16A1, ALDH1A1, ALDH1B1, ALDH1L1, ALDH2, ALDH3A2, ALDH3B1, ALDH6A1, ALDH7A1, ALDH8A1, ALDH9A1, ALDOA, ALDOB, ALK, ALOX12, ALOX15, ALOX5, ALPL, ALPP, ALYREF, AMBP, AMN, AMY1A, AMY2A, ANGPT1, ANGPTL1, ANGPTL2, ANGPTL4, ANK3
Column: cas0105-1384-sd1.pdf-3-AKR1B1
Caption: activities or with difficult functions to categorize. The total protein catalog is available in **Table S1**  Table S1. Unique proteins identified in the Vesiclepedia database

Genes (37): ANKH, ANO1, ANO6, ANP32B, ANP32E, ANPEP, ANXA1, ANXA11, ANXA13, ANXA2, ANXA3, ANXA4, ANXA5, ANXA6, ANXA7, ANXA8L1, AOC1, AOX1, AP1B1, AP1G1, AP1M1, AP1S1, AP2A1, AP2A2, AP2B1, AP2M1, AP2S1, AP3D1, AP4M1, APAF1, APCS, APEH, APEX1, APLP2, APOA1, APOA2, APOA4
Column: cas0105-1384-sd1.pdf-4-ANKFY1
Caption: activities or with difficult functions to categorize. The total protein catalog is available in **Table S1**  Table S1. Unique proteins identified in the Vesiclepedia database

Genes (38): APOB, APOD, APOE, APOL1, APOM, APP, APPL1, APPL2, APRT, AQP1, AQP2, AQP5, ARCN1, ARF1, ARF3, ARF4, ARF5, ARF6, ARFIP1, ARFRP1, ARG1, ARHGAP1, ARHGAP18, ARHGAP23, ARHGDIA, ARHGDIB, ARHGEF1, ARHGEF12, ARIH2, ARL1, ARL15, ARL2, ARL3, ARL6, ARL6IP5, ARL8A, ARL8B, ARMC3
Column: cas0105-1384-sd1.pdf-5-APOA5
Caption: activities or with difficult functions to categorize. The total protein catalog is available in **Table S1**  Table S1. Unique proteins identified in the Vesiclepedia database

Genes (38): ARMS2, ARPC1A, ARPC1B, ARPC2, ARPC3, ARPC4, ARPC5, ARPC5L, ARRDC1, ARSF, ARSL, ARVCF, ASAH1, ASB15, ASGR1, ASH1L, ASL, ASNS, ASPG, ASS1, ATAD2, ATG3, ATG4B, ATG9A, ATIC, ATP1A1, ATP1A2, ATP1A3, ATP1B1, ATP1B3, ATP2B1, ATP2B4, ATP4A, ATP5F1A, ATP5F1B, ATP5F1D, ATP5PB, GET3
Column: cas0105-1384-sd1.pdf-6-ARMC9
Caption: activities or with difficult functions to categorize. The total protein catalog is available in **Table S1**  Table S1. Unique proteins identified in the Vesiclepedia database

Genes (37): ATP5MG, ATP5PO, ATP6AP1, ATP6AP2, ATP6V0A1, ATP6V0A2, ATP6V0A4, ATP6V0C, ATP6V0D1, ATP6V0D2, ATP6V1A, ATP6V1B1, ATP6V1B2, ATP6V1C1, ATP6V1C2, ATP6V1D, ATP6V1E1, ATP6V1F, ATP6V1G1, ATP6V1H, ATP7A, ATP8B1, ATP8B3, ATRN, ATXN1, ATXN2L, AXL, AZGP1, AZU1, B2M, B3GAT3, B4GALT1, B4GALT3, BAG5, BAG6, BAIAP2, BAIAP2L1
Column: cas0105-1384-sd1.pdf-7-ATP5I
Caption: activities or with difficult functions to categorize. The total protein catalog is available in **Table S1**  Table S1. Unique proteins identified in the Vesiclepedia database

Genes (38): BABAM2, BASP1, BAX, BAZ1B, BBOX1, BCAM, BCAP31, BCAT2, BCHE, BCL2L12, BCR, BDH2, BDNF, BEND7, BGN, BHMT, BHMT2, BLMH, BLOC1S5, BLVRA, BLVRB, BMP3, BPGM, BPI, BPIFA1, BPIFA2, BPIFB1, BRCC3, BRI3BP, BRK1, BRMS1, BROX, BSG, BST2, BTG1, BTG2, BTK, GPRASP3
Column: cas0105-1384-sd1.pdf-8-BANF1
Caption: activities or with difficult functions to categorize. The total protein catalog is available in **Table S1**  Table S1. Unique proteins identified in the Vesiclepedia database

Genes (38): BKGD, BUB1B, BUB3, BZW1, C11orf52, C16orf89, C19orf18, C1GALT1C1, C1QB, C1QBP, C1QC, C1QTNF1, C1QTNF3, C1R, C1S, C1orf116, C4BPA, C4BPB, C5orf24, C5orf46, CA1, CA2, CA3, CA4, CA6, CAB39, CAB39L, CFAP20, CYSRT1, DCPH1, GATD3, METTL26, MTNAP1, PRR27, SMIM24, SPATA31H1, TMEM268, VSIR
Column: cas0105-1384-sd1.pdf-9-BTN1A1
Caption: activities or with difficult functions to categorize. The total protein catalog is available in **Table S1**  Table S1. Unique proteins identified in the Vesiclepedia database

Genes (38): CACNA2D4, CACYBP, CAD, CALB1, CALM1, CALML3, CALR, CALU, CAMK4, CAMP, CAND1, CANX, CAP1, CAPG, CAPN1, CAPN2, CAPN5, CAPN7, CAPNS1, CAPS, CAPZA1, CAPZA2, CAPZB, CARHSP1, CARM1, CASP14, CASP6, CASP8, CASP9, CAT, CAV1, CBR1, CBR3, CBS, CC2D1A, ITPRID1, TEKTL1, VPS50
Column: cas0105-1384-sd1.pdf-10-CACNA2D1
Caption: activities or with difficult functions to categorize. The total protein catalog is available in **Table S1**  Table S1. Unique proteins identified in the Vesiclepedia database

Genes (37): BICDL2, CCL2, CCL20, CCL28, CCL7, CCPG1, CCR1, CCR4, CCR5, CCT2, CCT3, CCT4, CCT5, CCT6A, CCT6B, CCT7, CCT8, CD101, CD109, CD14, CD151, CD163L1, CD19, CD2, CD22, CD24, CD247, CD248, CD274, CD276, CD2AP, CD300A, CD36, CD37, CD40, CD40LG, CD44
Column: cas0105-1384-sd1.pdf-11-CCDC180
Caption: activities or with difficult functions to categorize. The total protein catalog is available in **Table S1**  Table S1. Unique proteins identified in the Vesiclepedia database

Genes (37): CD47, CD48, CD53, CD55, CD58, CD59, CD5L, CD63, CD70, CD74, CD79B, CD80, CD81, CD82, CD86, CD9, CD93, CDC25C, CDC37, CDC42, CDC42BPA, CDC42BPB, CDC6, CDH1, CDH13, CDH17, CDHR2, CDHR5, CDIPT, CDK1, CDK5R2, CDK5RAP2, CEACAM1, CEACAM5, CEACAM8, CEL, CENPP
Column: cas0105-1384-sd1.pdf-12-CD46
Caption: activities or with difficult functions to categorize. The total protein catalog is available in **Table S1**  Table S1. Unique proteins identified in the Vesiclepedia database

Genes (38): CERS1, CES3, CETP, CFB, CFD, CFH, CFHR3, CFI, CFL1, CFL2, CFTR, CHCHD3, CHID1, CHMP1A, CHMP1B, CHMP2A, CHMP2B, CHMP3, CHMP4B, CHMP5, CHMP6, CHP1, CHRDL2, CHST1, CHST12, CHST14, CIAO1, CIB1, CISD2, CITED1, CKAP4, CKB, CLASP1, CLASP2, CLCA4, CLCN2, CLCN3, CLCN5
Column: cas0105-1384-sd1.pdf-13-CEP250
Caption: activities or with difficult functions to categorize. The total protein catalog is available in **Table S1**  Table S1. Unique proteins identified in the Vesiclepedia database

Genes (38): CLDN1, CLDN3, CLDN4, CLDN5, CLDN7, CLEC11A, CLIC1, CLIC3, CLIC4, CLIC5, CLIC6, CLINT1, CLIP2, CLPX, CLRN3, CLSTN1, CLTA, CLTC, CLTCL1, CLU, CMA1, CMBL, CMIP, CMPK1, CNDP2, CNGB1, CNKSR2, CNP, CNTLN, CNTN6, COASY, COBLL1, COL12A1, COL14A1, COL15A1, COL18A1, COL1A1, COL1A2
Column: cas0105-1384-sd1.pdf-14-CLCN7
Caption: activities or with difficult functions to categorize. The total protein catalog is available in **Table S1**  Table S1. Unique proteins identified in the Vesiclepedia database

Genes (38): COL3A1, COL4A1, COL4A2, COL4A3, COL5A1, COL5A2, COL6A1, COL6A2, COL6A3, COL7A1, COLEC10, COLGALT1, COMMD9, COMP, COMT, COPA, COPB1, COPB2, COPE, COPG1, COPG2, COPS2, COPS3, COPS4, COPS5, COPS6, COPS8, COPZ1, COQ6, CORO1A, CORO1B, CORO1C, CORO7, COTL1, COX4I1, COX5A, COX5B, COX7A2
Column: cas0105-1384-sd1.pdf-15-COL2A1
Caption: activities or with difficult functions to categorize. The total protein catalog is available in **Table S1**  Table S1. Unique proteins identified in the Vesiclepedia database

Genes (38): CPA3, CPD, CPN2, CPNE1, CPNE3, CPNE5, CPNE6, CPNE8, CPOX, CPS1, CPVL, CR1, CR1L, CR2, CRABP2, CRB2, CRB3, CREB5, CREG1, CRIPT, CRISPLD1, CRK, CRNN, CROCC, CRTAP, CRTC2, CRYAB, CRYL1, CRYM, CRYZ, CS, CSAD, CSE1L, CSF1, CSF2, CSF3, CSK, CSN1S1
Column: cas0105-1384-sd1.pdf-16-CP
Caption: activities or with difficult functions to categorize. The total protein catalog is available in **Table S1**  Table S1. Unique proteins identified in the Vesiclepedia database

Genes (38): CSN3, CSNK2A1, CSNK2A2, CSNK2B, CSPG4, CSRP1, CST3, CST4, CST5, CSTB, CTBP2, CTDNEP1, CTDSPL, CTH, CTNNA1, CTNNA2, CTNNB1, CTNND1, CTNS, CTPS1, CTSA, CTSB, CTSC, CTSD, CTSE, CTSG, CTSS, CTTN, CUBN, CUL3, CUL4A, CUL4B, CUL5, CUTA, CUX2, CXADR, CXCL16, CXCL2
Column: cas0105-1384-sd1.pdf-17-CSN2
Caption: activities or with difficult functions to categorize. The total protein catalog is available in **Table S1**  Table S1. Unique proteins identified in the Vesiclepedia database

Genes (38): CYB561A3, CYB5A, CYB5R1, CYB5R3, CYBA, CYBRD1, CYFIP1, CYFIP2, CYP2D6, CYSTM1, DAG1, DARS1, DAZAP1, DBF4B, DBI, DBNL, DCD, DCHS2, DCLK2, DCN, DCTN1, DCTN2, DCXR, DDAH1, DDAH2, DDB1, DDC, DDI2, DDR1, DDR2, DDT, DDX1, DDX19A, DDX19B, DDX21, DDX23, DDX39B, TKFC
Column: cas0105-1384-sd1.pdf-18-CXCR4
Caption: activities or with difficult functions to categorize. The total protein catalog is available in **Table S1**  Table S1. Unique proteins identified in the Vesiclepedia database

Genes (38): DDX5, DECR1, DEFA1, DERA, DERL1, DHCR7, DHFR, DHRS11, DHRS7B, DHX15, DHX34, DHX9, DIP2A, DIP2B, DIP2C, DIRAS2, DKK1, DKK3, DLAT, DLD, DLG1, DLST, DMBT1, DNAH7, DNAH8, DNAJA1, DNAJA2, DNAJA4, DNAJB1, DNAJB4, DNAJB6, DNAJB9, DNAJC11, DNAJC13, DNAJC3, DNAJC5, DNAJC7, SLC49A4
Column: cas0105-1384-sd1.pdf-19-DDX3X
Caption: activities or with difficult functions to categorize. The total protein catalog is available in **Table S1**  Table S1. Unique proteins identified in the Vesiclepedia database

Genes (38): DND1, DNHD1, DNM1L, DNM2, DNPEP, DNPH1, DOCK10, DOCK2, DOP1B, DPEP1, DPEP2, DPP3, DPP4, DPYS, DPYSL2, DPYSL3, DPYSL5, DRG1, DSC2, DSG2, DSG3, DSP, DSTN, DUOX2, DUSP26, DUT, DYNC1H1, DYNC1LI1, DYNC2H1, DYSF, ECE1, ECH1, ECHDC1, ECM1, EDIL3, EEA1, EEF1A1, EEF1A2
Column: cas0105-1384-sd1.pdf-20-DNASE1L1
Caption: activities or with difficult functions to categorize. The total protein catalog is available in **Table S1**  Table S1. Unique proteins identified in the Vesiclepedia database

Genes (37): EEF1D, EEF1E1, EEF1G, EEF2, EFEMP1, EFEMP2, EFNB1, EGF, EGFR, EHD1, EHD2, EHD3, EHD4, EHHADH, EIF2AK1, EIF2B1, EIF2B3, EIF2B5, EIF2S1, EIF2S3, EIF3A, EIF3B, EIF3D, EIF3E, EIF3G, EIF3H, EIF3I, EIF3L, EIF3M, EIF4A1, EIF4A2, EIF4A3, EIF4E, EIF4G1, EIF4H, EIF5, EIF5A
Column: cas0105-1384-sd1.pdf-21-EEF1B2
Caption: activities or with difficult functions to categorize. The total protein catalog is available in **Table S1**  Table S1. Unique proteins identified in the Vesiclepedia database

Genes (38): EIF6, ELANE, EMB, EMILIN1, EML2, EML5, ENG, ENO1, ENO2, ENO3, ENPEP, ENPP3, ENPP4, ENPP6, ENTPD1, ENTPD2, ENTPD4, EPB41L2, EPB41L3, EPB42, EPCAM, EPHA2, EPHA5, EPHB1, EPHB2, EPHB3, EPHB4, EPHX1, EPHX2, EPN3, EPO, EPPK1, EPRS1, EPS15, EPS8, EPS8L1, EPS8L2, EPS8L3
Column: cas0105-1384-sd1.pdf-22-EIF5B
Caption: activities or with difficult functions to categorize. The total protein catalog is available in **Table S1**  Table S1. Unique proteins identified in the Vesiclepedia database

Genes (38): EPX, ERAP1, ERBB2, ERMN, ERO1A, ERP44, ESD, ESM1, ETF1, ETFA, ETFB, EVI2B, EVPL, EWSR1, EXOC4, EXOSC4, EXT2, EYS, EZR, F11, F11R, F13A1, F2, F2R, F3, F5, F7, F8, FABP1, FABP3, FADD, FAH, FAHD1, FAM151A, FAM209A, NIBAN1, NIBAN2, TASOR2
Column: cas0105-1384-sd1.pdf-23-EPT1
Caption: activities or with difficult functions to categorize. The total protein catalog is available in **Table S1**  Table S1. Unique proteins identified in the Vesiclepedia database

Genes (38): CYRIB, FAM20C, FAM3B, FAP, FARSA, FARSB, FAS, FASLG, FASN, FASTKD1, FAT1, FAT2, FAT4, FBL, FBLN1, FBN1, FBN2, FBP1, FBP2, FBXO7, FBXW4, FBXW8, FCER1G, FCER2, FCGBP, FCN1, FCN2, FCN3, FCRLA, FDPS, FECH, FEN1, FERMT3, GARIN1B, PIMREG, PRXL2B, RIPOR1, RIPOR2
Column: cas0105-1384-sd1.pdf-24-FAM20A
Caption: activities or with difficult functions to categorize. The total protein catalog is available in **Table S1**  Table S1. Unique proteins identified in the Vesiclepedia database

Genes (36): FGB, FGF16, FGF18, FGF19, FGFRL1, FGG, FGL2, FGR, FH, FIGNL1, FIS1, FKBP1A, FKBP4, FKBP5, FLG2, FLNA, FLNB, FLNC, FLOT1, FLOT2, FLT1, FMNL1, FMO3, FMO5, FN1, FN3KRP, FOLH1, FOLR1, FREM3, FRK, FSCN1, FST, FTCD, FTH1, FTL, FUCA1
Column: cas0105-1384-sd1.pdf-25-FGA
Caption: activities or with difficult functions to categorize. The total protein catalog is available in **Table S1**  Table S1. Unique proteins identified in the Vesiclepedia database

Genes (37): CASTOR1, FURIN, FUS, FUT2, FUT3, FUT6, FUT8, FUZ, FXYD2, FXYD3, G6PD, GAA, GABARAPL2, GABRB2, GAL3ST4, GALK1, GALM, GALNT4, GALNT5, GANAB, GAPDH, GAPDHS, GAPVD1, GART, GAS6, GBA1, GBE1, GBP6, GCA, GCLC, GCLM, GCN1, GCNT2, GCNT3, GDA, GDF1, GDF11
Column: cas0105-1384-sd1.pdf-26-FUCA2
Caption: activities or with difficult functions to categorize. The total protein catalog is available in **Table S1**  Table S1. Unique proteins identified in the Vesiclepedia database

Genes (38): GDF2, GDF3, GDF5, GDF9, GDI1, GDI2, GDPD3, GEMIN4, GEMIN5, GFPT1, GFRA1, GFRA3, GGCT, GGH, GGT1, GHITM, GIPC1, GIPC2, GIT2, GK, GK2, GLB1, GLDC, GLG1, GLIPR2, GLO1, GLRX, GLRX3, GLRX5, GLTP, GLUD1, GLUL, GM2A, GMDS, GMFB, GMFG, GMPPA, GMPPB
Column: cas0105-1384-sd1.pdf-27-GDF15
Caption: activities or with difficult functions to categorize. The total protein catalog is available in **Table S1**  Table S1. Unique proteins identified in the Vesiclepedia database

Genes (38): GMPR2, GMPS, GNA11, GNA12, GNA13, GNAI2, GNAI3, GNAL, GNAO1, GNAQ, GNAS, GNAT3, GNB1, GNB2, GNB4, GNB5, GNE, GNG12, GNG2, GNG5, GNG7, GNL1, GNPAT, GNPDA1, GNPTG, GOLGA7, GOLT1B, GOSR1, GOT1, GOT2, GP1BA, GP1BB, GP9, GPA33, GPC1, GPC4, GPC5, RACK1
Column: cas0105-1384-sd1.pdf-28-GMPR
Caption: activities or with difficult functions to categorize. The total protein catalog is available in **Table S1**  Table S1. Unique proteins identified in the Vesiclepedia database

Genes (38): ADGRG2, ADGRG4, ADGRV1, GPD1, GPI, GPM6A, GPN2, GPNMB, GPR107, GPR155, GPRC5A, GPRC5B, GPRC5C, GPT, GPX1, GPX3, GPX4, GRB2, GREM1, GRHPR, GRIA2, GRIA3, GRID1, GRIK1, GRIN1, GRM2, GRM3, GRM7, GRN, GSN, GSPT1, GSR, GSS, GSTA1, GSTA2, GSTA3, GSTCD, GSTK1
Column: cas0105-1384-sd1.pdf-29-GPCPD1
Caption: activities or with difficult functions to categorize. The total protein catalog is available in **Table S1**  Table S1. Unique proteins identified in the Vesiclepedia database

Genes (36): GSTM2, GSTM3, GSTM5, GSTO1, GSTO2, GSTP1, GTPBP2, GUSB, GYPC, GYS1, GZMA, H1-0, H1-8, H2AJ, H2AX, H2AZ1, H2AZ2, H3-5, HADHA, HADHB, HAGH, HAPLN3, HAUS5, HBB, HBD, HBE1, HBG2, HBS1L, HCN3, HDAC5, HDHD2, HEBP1, HEBP2, LARGE2, MACROH2A1, MACROH2A2
Column: cas0105-1384-sd1.pdf-30-GSTM1
Caption: activities or with difficult functions to categorize. The total protein catalog is available in **Table S1**  Table S1. Unique proteins identified in the Vesiclepedia database

Genes (36): H1-1, H1-2, H1-4, H1-5, H1-6, H2AC11, H2AC12, H2AC14, H2AC18, H2AC20, H2AC21, H2AC25, H2AC4, H2AC6, H2AC7, H2BC1, H2BC11, H2BC13, H2BC14, H2BC15, H2BC18, H2BC21, H2BC26, H2BC3, H2BC5, H2BC9, H3C1, H3C14, H4C7, HECTD4, HEPH, HERC5, HGD, HGF, HGS, HINT1
Column: cas0105-1384-sd1.pdf-31-HECTD1
Caption: activities or with difficult functions to categorize. The total protein catalog is available in **Table S1**  Table S1. Unique proteins identified in the Vesiclepedia database

Genes (38): HFE, HLA-A, HLA-B, HLA-C, HLA-DMB, HLA-DPB1, HLA-DQA1, HLA-DQB1, HLA-DRA, HLA-DRB1, HLA-DRB5, HLA-E, HLA-G, HMGCS2, HNMT, HNRNPA1, HNRNPA2B1, HNRNPC, HNRNPF, HNRNPH1, HNRNPH2, HNRNPK, HNRNPL, HP, HP1BP3, HPCAL1, HPD, HPGD, HPR, HPRT1, HPSE, HPX, HRAS, HRG, HRNR, HSD11B1, HSD17B10, RIDA
Column: cas0105-1384-sd1.pdf-32-HIST3H3
Caption: activities or with difficult functions to categorize. The total protein catalog is available in **Table S1**  Table S1. Unique proteins identified in the Vesiclepedia database

Genes (36): HSD17B12, HSD17B13, HSD17B4, HSD3B2, HSP90AA1, HSP90AB1, HSP90B1, HSPA12A, HSPA13, HSPA1L, HSPA2, HSPA4, HSPA5, HSPA6, HSPA8, HSPA9, HSPB1, HSPB2, HSPB8, HSPD1, HSPE1, HSPG2, HSPH1, HTATIP2, HTRA1, HUWE1, HYI, HYOU1, IARS1, ICAM1, ICAM3, ICAM5, IDE, IDH1, IDH2, IDH3A
Column: cas0105-1384-sd1.pdf-33-HSD17B11
Caption: activities or with difficult functions to categorize. The total protein catalog is available in **Table S1**  Table S1. Unique proteins identified in the Vesiclepedia database

Genes (20): IFI35, IFIT1B, IFITM1, IFITM2, IFITM3, IFNG, IFRD1, IFRD2, IFT140, IGBP1, IGF2R, IGFALS, IGFBP3, IGFBP4, IGFBP6, IGFBP7, IGH, IGK, IGL, JCHAIN
Column: cas0105-1384-sd1.pdf-34-IDH3B
Caption: activities or with difficult functions to categorize. The total protein catalog is available in **Table S1**  Table S1. Unique proteins identified in the Vesiclepedia database

Genes (38): CXCL8, DRC9, ELP1, IGSF3, IGSF8, IKZF5, IL10, IL11, IL13, IL15RA, IL17B, IL19, IL1RAP, IL1RAPL1, IL1RN, IL22RA1, IL23A, IL3, IL36G, IL36R, IL5, IL6ST, IL7, ILK, IMPDH2, INHBA, INHBB, INPP1, INSR, IPO5, IPO7, IQGAP1, IQGAP2, IRF6, IRGM, IRS1, IST1, PATJ
Column: cas0105-1384-sd1.pdf-35-IGLV4-3
Caption: activities or with difficult functions to categorize. The total protein catalog is available in **Table S1**  Table S1. Unique proteins identified in the Vesiclepedia database

Genes (38): FAM234A, ITFG1, ITGA1, ITGA11, ITGA2, ITGA2B, ITGA3, ITGA4, ITGA5, ITGA6, ITGA7, ITGAL, ITGAM, ITGAV, ITGB1, ITGB2, ITGB3, ITGB4, ITGB5, ITGB7, ITGB8, ITIH2, ITIH3, ITIH4, ITLN1, ITM2B, ITM2C, ITPA, ITPR2, ITSN2, IVL, JTB, JUP, KALRN, KARS1, KCMF1, KCNG2, KCNN4
Column: cas0105-1384-sd1.pdf-36-ITCH
Caption: activities or with difficult functions to categorize. The total protein catalog is available in **Table S1**  Table S1. Unique proteins identified in the Vesiclepedia database

Genes (38): CEMIP, ELAPOR1, FAM234B, KDELR2, KHK, KIDINS220, KIF12, KIF15, KIF18B, KIF3A, KIF3B, KIF5B, KIF9, KIFC3, KL, KLK1, KNG1, KPNA5, KPNA6, KPNB1, KPRP, KRAS, KRT1, KRT10, KRT12, KRT13, KRT14, KRT15, KRT16, KRT17, KRT18, KRT19, KRT2, KRT20, KRT24, KRT25, KRT27, KRT28
Column: cas0105-1384-sd1.pdf-37-KDELR1
Caption: activities or with difficult functions to categorize. The total protein catalog is available in **Table S1**  Table S1. Unique proteins identified in the Vesiclepedia database

Genes (38): KRT33B, KRT4, KRT5, KRT6A, KRT6B, KRT6C, KRT7, KRT72, KRT73, KRT74, KRT75, KRT76, KRT77, KRT78, KRT79, KRT8, KRT80, KRT84, KRT9, L1CAM, LACRT, LAMA3, LAMA4, LAMA5, LAMB1, LAMB2, LAMB3, LAMC1, LAMC2, LAMP1, LAMP2, LAMP3, LAMTOR1, LAMTOR3, LAMTOR4, LANCL1, LAP3, LARS1
Column: cas0105-1384-sd1.pdf-38-KRT3
Caption: activities or with difficult functions to categorize. The total protein catalog is available in **Table S1**  Table S1. Unique proteins identified in the Vesiclepedia database

Paper: PMC4454399 (part 1 of 2)
